Paper: PMC6548366
Gene lists read by software from the paper's tables and supplementary files (Rummagene). Names were converted to human gene symbols, whatever the organism studied; row order is not kept.

Column: pone.0217577.s004.docx-0-Number_of_Connections_Day_1-7; pone.0217577.s004.docx-0-Number_of_Connections_Day_1-7_3
Caption: the number of mediators connected in the severe injury group vs. the mild/moderate group (**S2 Table**)  A quantitative analysis of DyNA connectivity shows a 38.3% increase in the number of mediators connected in the severe injury group vs. the mild/moderate group.(DOCX)  Click here for additional data file
Genes (14): CCL2, CXCL10, CXCL9, IL10, IL13, IL15, IL17A, IL2, IL4, IL5, IL6, IL6R, IL7, TNF
